Paper: PMC11036304
Source: Rummagene, which extracts columns of genes from supplementary tables. Genes are given as human symbols even where the study used another organism, and not in the table's order.

Column: proteomes-12-00010.nxml-Table_2-Variations
Genes (17): TUBB, P4HB, DNMBP, DDX3X, PCK1, MVP, HSPD1, SULT1A1, SPATA18, CTH, PA2G4, FLNA, GSTZ1, CNN3, FUBP1, WARS1, EIF3F
